Paper: PMC11786875
Gene lists read by software from the paper's tables and supplementary files (Rummagene). Names were converted to human gene symbols, whatever the organism studied; row order is not kept.

Column: mmc1.docx-2-Gene
Genes (9): IRF6, IRF2BP2, IRF9, IRF2, IRF7, IRF4, IRF2BPL, IRF3, IRF2BP1
